Paper: PMC4912058
Source: Rummagene, which extracts columns of genes from supplementary tables. Genes are given as human symbols even where the study used another organism, and not in the table's order.

Column: NIHMS716599-supplement-1.docx-0-Gene_A
Caption: removal of confounding normal or stroma gene expression from local and distant organ sites. **Supplementary Figure 1**
Genes (14): B3GNT5, CD109, CHST6, CTSV, DCBLD2, IL20RB, KRT16, KRT6A, MET, MSLN, NAB1, PPP1R14C, SERPINB5, SLC2A1

Column: NIHMS716599-supplement-1.docx-0-Gene_B
Caption: removal of confounding normal or stroma gene expression from local and distant organ sites. **Supplementary Figure 1**
Genes (14): AGR2, BCAS1, CAPN9, FAM3D, GPR160, HPGD, PLA2G10, PLEKHA6, PLS1, SLC44A4, SYTL2, TFF3, TMEM45B, VSIG2
